Gene lists read by software from the paper's tables and supplementary files (Rummagene). Names were converted to human gene symbols, whatever the organism studied; row order is not kept.

Genes (20): BCHE, CABCOCO1, CBLN2, CDH6, CEACAM5, COL12A1, DPYSL3, ESRP1, FAM20C, IGFBP3, PDPN, PRKD1, SLC6A14, SLITRK3, SPART, SYT4, TC2N, TEX15, WLS, ZNF385B
Column: cancers-16-00048.nxml--Gene
Caption: and NTRK like family, member 3 (SLITRK3), cerebellin 2 precursor (CBLN2) and butrylcholinesterase (BCHE) (**Table 1**)  Dysregulated genes identified by microarray analyses of miR-410 target genes in PC3 and C42B cell linesPRKD1DPYSL3C10orf107FAM20CZNF385BPDPNTC2NSLC6A14ESRP1CEACAM5SLITRK3CBLN2BCHESPG20COL12A1IGFBP3TEX15SYT4CDH6WLS

Paper: PMC10777946
